Paper: PMC12176010
Source: Rummagene, which extracts columns of genes from supplementary tables. Genes are given as human symbols even where the study used another organism, and not in the table's order.

Column: biol-2022-1026.nxml-Table_1-Chemokine
Genes (27): ACKR3, CCL1, CCL14, CCL15, CCL17, CCL19, CCL2, CCL20, CCL21, CCL24, CCL3, CCL5, CCR1, CCR2, CCR5, CCR7, CCR8, CX3CL1, CX3CR1, CXCL1, CXCL10, CXCL12, CXCL16, CXCL8, CXCR3, CXCR4, CXCR6
